Paper: PMC8484184
Source: Rummagene, which extracts columns of genes from supplementary tables. Genes are given as human symbols even where the study used another organism, and not in the table's order.

Column: 10689_2021_244_MOESM1_ESM.docx-0-Gene
Caption: Electronic supplementary material 1 (DOCX 29 kb)
Genes (18): ADK, BNC2, CASP8, CCND3, CXCR4, DDX46, EEF1D, EIF5B, GPLD1, ITPR3, MYC, NALCN, NBEA, PTPRG, SYT11, TFAP4, TP53, ZNF484
